Gene lists read by software from the paper's tables and supplementary files (Rummagene). Names were converted to human gene symbols, whatever the organism studied; row order is not kept.

Genes (38): KLRB1, B3GALT4, IL1A, B4GALT5, FAM3A, IVNS1ABP, GALNT2, HIP1R, FPR2, GNB3, GYG1, ARMC8, IFNA5, CHIC1, INS-IGF2, AZIN1, IL1RN, ATP6V1C1, WASHC2C, KIF21A, RIGI, HCAR2, BRD10, AFF4, KCNK7, TEPSIN, GNAI3, CITED1, CLINT1, TASL, HNRNPA1, CXXC5, KCNK2, BIRC3, IL1B, EDN2, HAGHL, CCL20
Column: pone.0062879.s007.docx-0-Gene_Symbol
Caption: ( Table 1 , W-8). A list of all DE genes is presented in **tables S5**  List of differentially expressed genes (pvalue <0.05 and fold-change cut off of 1.5) between the stimulated and the unstimulated leukocytes at Day 1. (DOCX)  Click here for additional data file

Genes (12): LILRA6, NUBP1, MAPK14, MMP13, LCP1, MTHFD2, LMBR1L, NFKBIA, MPP4, LILRB4, MS4A6A, NLRP13
Column: pone.0062879.s007.docx-1-Gene_symbol

Genes (30): PTAFR, PIK3AP1, SELP, RALGDS, OLAH, SERPINE2, SLC22A6, OSBPL11, OLR1, TRAF3, RGS2, PODXL, DENND5A, DYNLT2, PRPF39, OXTR, SMARCA4, PSMB5, OR8U8, BIRC3, PLSCR1, TGM2, SUMO2, PABPC4, OR2W3, SERPINB1, TFCP2, SCUBE1, TANK, RASGEF1B
Column: pone.0062879.s007.docx-2-Gene_symbol

Genes (5): ZNF462, USP13, UQCRH, UBP1, ZPBP2
Column: pone.0062879.s007.docx-3-Gene_symbol

Genes (40): GPR84, ARFGEF1, IDO1, ATP11B, CD69, FGF17, FAM3A, HSPA8, CCL20, CASP4, ATP6V1C1, ATP1B3, DENND10, BTBD8, EML3, CDK3, IFITM1, DEK, ARRB2, ASNSD1, C11orf58, GRHL2, DNAJC10, ACADVL, ATRX, HOXA11, IL7R, FYB1, WASHC2C, BCL2A1, FOXN1, HLA-DRA, HLA-DQB1, EEF1A1, ADGRE3, HLA-DRB1, EHHADH, SOFU1, GIMAP7, CLINT1
Column: pone.0062879.s013.docx-0-Gene_Symbol
Caption: list of all DE genes following R. equi stimulation is presented in the Tables S9–**S11**  List of differentially expressed genes (pvalue <0.05 and fold-change cut off of 1.5) between the stimulated leukocytes at Week-8 compared to Day 1. (DOCX)  Click here for additional data file

Genes (22): RPL31, RHOG, PGM1, MMP1, KIF2A, MAP4K4, OR5B2, PTPRZ1, RAD50, PLA2G5, OR52D1, RPL10, RASSF2, ORM2, PAIP1, RPL28, MC3R, RNF149, RNF17, OXTR, PRPF39, RPL36A
Column: pone.0062879.s013.docx-1-Gene_Symbol

Genes (26): RPL7, TUBA1A, TRIM47, S100A13, TFCP2, UBL7, SERPINB1, RPS25, SGCE, SCYL1, SDCBP, RPLP1, RPL37A, USP48, TSPO, S100A8, RPSA, SPCS1, TFEC, RPS2, TOR2A, WIPI1, SNX3, RPS3A, SEC61G, TOR3A
Column: pone.0062879.s013.docx-2-Gene_Symbol

Genes (29): KCNJ10, IL1A, GABRB3, OPA3, EDN2, RIGI, FGL2, ADA, KCNJ2, KIF21A, ACTR2, BIRC3, ARPC4, EDEM3, LYZL6, OR1A1, CYP26A1, LILRB4, EIF4A1, MEF2A, PLAU, DNAAF2, PLEK, ARHGDIB, KIAA0825, CXCL2, IL1B, IL1RN, LYPLA1
Column: pone.0062879.s009.docx-0-Gene_Symbol
Caption: List of differentially expressed genes (pvalue <0.05 and fold-change cut off of 1.5) between the stimulated and the unstimulated leukocytes at Week-4. (DOCX)  Click here for additional data file

Genes (20): RPS25, SELL, USP13, TSC22D3, TNNT3, SCG5, TFCP2, RGS2, POLR1E, SCYL1, POLR1D, VIM, TREM1, PODXL, CYTIP, TGM2, ZC3HAV1, TTBK2, ZNF407, ZNF211
Column: pone.0062879.s009.docx-1-Gene_symbol
Caption: List of differentially expressed genes (pvalue <0.05 and fold-change cut off of 1.5) between the stimulated and the unstimulated leukocytes at Week-4. (DOCX)  Click here for additional data file

Genes (39): IFNA5, LILRA6, HNRNPU, IVNS1ABP, KCNJ2, CSNK1G3, GBP1, KIF21A, RBFA, RIGI, CFDP1, KLRB1, LILRB4, CSTPP1, EDEM3, IDO1, HSPE1, CXCL2, KMO, GDI2, EDN2, CXCL10, CUL3, DCTN3, INS-IGF2, BIRC3, GPR31, AK3, IL1A, ARRDC3, IL1RN, HCAR2, ARMC8, IL1B, CCL20, GPR84, HEXIM2, WASHC2C, CHCHD2
Column: pone.0062879.s010.docx-0-Gene_Symbol
Caption: Table 1 , W-8. A list of all DE genes is presented in tables S5–**S8**  List of differentially expressed genes (pvalue <0.05 and fold-change cut off of 1.5) between the stimulated and the unstimulated leukocytes at Week-8. (DOCX)  Click here for additional data file

Genes (18): PLAU, LMBR1L, OPA3, PTAFR, NPBWR2, RASGEF1B, PODXL, PGM1, PIK3AP1, PSMB5, OLR1, PLEK, MPP4, NDUFA10, CYTIP, NXF1, PPFIA4, NFKBIA
Column: pone.0062879.s010.docx-1-Gene_Symbol

Genes (27): RGS2, UBP1, TFCP2, SHPRH, ZNRF2, ZNF211, RNF19A, SELL, ZNF329, RNASET2, SLC15A2, SNX10, TPI1, ZNF784, VNN1, UMPS, SLC39A13, TANK, ZNF268, SMARCA4, SOD2, USP13, VAPB, RSPH3, ZNF350, RHOG, TRAF6
Column: pone.0062879.s010.docx-2-Gene_Symbol

Genes (38): WASHC2C, IL1RN, ELL2, CABP2, CSTPP1, RBFA, HLF, C21orf91, GPR31, ALPL, IDO1, EDN2, CLDN14, CXCL10, CAST, BTN2A1, KIF21A, GLB1L, CUL3, AACS, IL1B, RIGI, KCNJ2, ALG8, KCNA3, ID3, ICAM2, CLCN6, IMPG2, CEP120, KAT2A, IL1A, GRB7, ATP11B, CXCL3, BIRC3, FAM89A, ATP6V1C1
Column: pone.0062879.s008.docx-0-Gene_symbol
Caption: List of differentially expressed genes (pvalue <0.05 and fold-change cut off of 1.5) between the stimulated and the unstimulated leukocytes at Week-2. (DOCX)  Click here for additional data file

Genes (18): NT5C2, MEF2A, LMBR1L, NR2F6, PLEK, OR8U8, PIK3AP1, LIG4, NFKBIA, PLD5, OR2W3, OR13D1, MCM6, OR7A5, KLHL20, PICALM, MEIS2, OR7E24
Column: pone.0062879.s008.docx-1-Gene_symbol
Caption: List of differentially expressed genes (pvalue <0.05 and fold-change cut off of 1.5) between the stimulated and the unstimulated leukocytes at Week-2. (DOCX)  Click here for additional data file

Genes (29): PRRC1, YTHDF1, UBP1, TREM1, PODXL, CYTIP, SHARPIN, SPATA4, SNX10, RPAP2, STAMBPL1, TMLHE, PNRC2, ZSWIM6, USP13, ZNF784, SOD2, RASGEF1B, PTAFR, TPR, SLC35D2, TFCP2, ZNF462, POC1A, RNF24, RGS2, RNF19A, SMARCA4, RETN
Column: pone.0062879.s008.docx-2-Gene_symbol
Caption: List of differentially expressed genes (pvalue <0.05 and fold-change cut off of 1.5) between the stimulated and the unstimulated leukocytes at Week-2. (DOCX)  Click here for additional data file

Genes (40): WASHC2C, TEPSIN, KCNK2, GNPDA1, EEF1A1, BANF2, ARMC8, AADAT, AZIN1, CA12, FYB1, B3GNT2, HLA-DQB1, AFF3, RESF1, LURAP1, CLINT1, FPR2, BIRC3, ARFGEF1, CLEC4E, HIP1R, IFITM1, ATP6V1C1, KRT15, IFI27L2, CYP2E1, CPT1B, ARPC3, CCL20, CBS, CRTC3, HLA-DRA, GIMAP7, KIF2A, DBN1, BTBD8, CXCR4, ACADVL, IDO1
Column: pone.0062879.s011.docx-0-Gene_Symbol
Caption: A list of all DE genes following R. equi stimulation is presented in the **Tables S9**  List of differentially expressed genes (pvalue <0.05 and fold-change cut off of 1.5) between the stimulated leukocytes at Week-2 compared to Day 1. (DOCX)  Click here for additional data file

Genes (29): TRAK1, SDCBP, OR10G2, OR2W3, TMSB4X, LMOD3, TFCP2, THBS1, MRPL21, OR52D1, TFEC, SERPINB1, TANK, S100A12, PLA2G5, TTBK2, SYT2, RPS25, MTHFD2L, MPP4, OLFM4, RETN, RNF144B, PIK3AP1, S100A8, TSPO, RPSA, PGM1, RASGEF1B
Column: pone.0062879.s011.docx-1-Gene_Symbol

Genes (5): TRAF3, IL1B, ACTB, NFKBIA, IFNG
Column: pone.0062879.s003.docx-0-Gene_Symbol
Caption: **Table S1**  List of primers for real-time PCR validation. (DOCX)  Click here for additional data file

Genes (39): CLIC5, CDK3, ALPL, CACNG1, ANXA5, ATP13A2, ACADVL, ANXA7, COL3A1, ARHGEF3, CA12, ARFGEF1, BLCAP, CHIC1, ATP6V1C1, MALRD1, DNAAF2, ABCB10, C16orf78, AZIN1, AFF4, CNP, CLINT1, BTBD8, BIRC3, ATP11B, CBLB, ABI1, ATP6V0E1, ATP1B3, CD47, CACHD1, CLCA2, PAXBP1, ABHD6, CXXC5, ATXN2, CCL20, ARHGAP1
Column: pone.0062879.s012.docx-0-Gene_Symbol
Caption: List of differentially expressed genes (pvalue <0.05 and fold-change cut off of 1.5) between the stimulated leukocytes at Week-4 compared to Day 1. (DOCX)  Click here for additional data file

Genes (34): LHFPL1, ERCC3, WASHC2C, MTHFD2L, FBXO15, KCNK2, RPRD2, KCNJ2, KCNK7, GK, NUBP1, NT5C2, ADGRE3, DZIP1, KY, IFITM1, JAK2, GALNT2, EXOSC4, GPR84, FPR2, IRAG2, NICN1, GPR137, LRRC23, EDN2, FYB1, DPM3, KIF2A, NFKBIA, MAPK10, TRMT112, MAL, IFNGR2
Column: pone.0062879.s012.docx-1-Gene_Symbol
Caption: List of differentially expressed genes (pvalue <0.05 and fold-change cut off of 1.5) between the stimulated leukocytes at Week-4 compared to Day 1. (DOCX)  Click here for additional data file

Genes (16): ORM2, PIK3AP1, PIM1, PLA2G10, OR52B4, PPP4R1, PRPF39, OR5B2, OR52D1, OR1J4, OR2S2, GIGYF1, OR6C68, PGM1, PLA2G5, PICALM
Column: pone.0062879.s012.docx-2-Gene_Symbol
Caption: List of differentially expressed genes (pvalue <0.05 and fold-change cut off of 1.5) between the stimulated leukocytes at Week-4 compared to Day 1. (DOCX)  Click here for additional data file

Genes (40): SCG5, EPPIN, UBL7, SLC35D2, RPAP2, TRAF3, UNC119, RASGEF1B, RNF19A, SELENOO, TFCP2, TANK, TAF4B, VPS54, SUMF1, SAA1, TMLHE, RAB18, RAP1B, TLK1, TMEM139, SH3BGRL, SMARCA4, WBP1, UNC45B, RTKN, RETN, SMC2, RNF144A, TSPO, SUN5, USP22, TFEC, SNX3, TCTN3, RNF181, S100P, SERPINB1, TREM1, SDCBP
Column: pone.0062879.s012.docx-3-Gene_Symbol
Caption: List of differentially expressed genes (pvalue <0.05 and fold-change cut off of 1.5) between the stimulated leukocytes at Week-4 compared to Day 1. (DOCX)  Click here for additional data file

Paper: PMC3656898
